Paper: PMC12568986
Gene lists read by software from the paper's tables and supplementary files (Rummagene). Names were converted to human gene symbols, whatever the organism studied; row order is not kept.

Column: 41598_2025_11575_MOESM1_ESM.pdf-1-RASSF4
Genes (16): PRF1, HLA-DRB5, KLRC2, XCL1, XCL2, BHLHE40, CD3E, TYMS, IGF2R, SELL, HLA-DRB1, NFATC2, HLA-DPA1, MCTP2, HIPK2, SETX

Column: 41598_2025_11575_MOESM1_ESM.pdf-2-0_8_COTL1
Genes (24): LEF1, PTGDS, HLA-DQA1, JUND, KLRC4, SSBP2, TMIGD2, LILRB1, IGFBP7, HLA-DQA2, CCL3, XCL1, PTMS, HLA-DRB5, AKR1C3, TCF7, LMNA, KLRC2, LTB, MYOM2, CD3E, LAG3, TMEM14C, SELL

Column: 41598_2025_11575_MOESM3_ESM.xls-Supplementary_Table_3-Unnamed_1
Genes (123): GZMH, GRAP2, PAXX, CCL4L2, RPL41, RHOH, HLA-DRB1, SYNGR1, C12orf57, CD6, PTMS, CD48, UBC, ARHGDIB, UQCRB, LYAR, RPL30, COMMD6, FYB1, PTPRM, CLEC2B, SPCS1, FTL, SPOCK2, RPL23A, NCOR2, ITGB1, RGS9, MGST3, PKM, KLRK1, KLRC2, RPL39, MAP4K1, B2M, CRIP1, ATXN1, HLA-DRB5, LCK, ANAPC16, RGS10, VIM, AKIRIN2, GAPDH, S100A10, RNASEK, EIF3K, ANXA1, KLRC4, HLA-DPA1, MT1F, F2R, HERPUD1, ZBTB38, EEF1D, RCBTB2, TMSB4X, LITAF, SLC75A1, RPL10, KIR3DL2, TBCA, GPR171, RPS3, DNAJB1, HCST, CNBP, CD3E, AHNAK, RPS14, ERP29, RPS27A, ISCU, HSPA8, HLA-DQA1, TTC16, TMA7, SGCD, IL32, COX7A2, RPL21, S100A4, LGALS3, ELOB, MYL12A, ARL6IP5, ATP5F1E, RPLP2, NICOL1, TOMM7, CD2, EVI2B, PPP2R5C, LILRB1, PFDN5, SH3BGRL3, RPS23, PPDPF, RPS26, RPS12, LAG3, C12orf75, ARID5B, PRDX1, P2RY8, CCL5, RPS21, OST4, CLEC2D, DYNLT1, S100A6, PATL2, RPL38, MYL12B, RPS27, LIME1, HLA-DPB1, KLRG1, HLA-DQB1, HLA-DQA2, TIGIT, RPS4Y1, IFNG

Column: 41598_2025_11575_MOESM3_ESM.xls-Supplementary_Table_3-Unnamed_5
Genes (364): PRR5L, SLA, CALR, OSTF1, PRKCH, SIGIRR, UCP2, HMOX2, CD38, LBH, GNB2, GLIPR2, MYDGF, KLF3, TFDP2, NSMF, CYTH1, LAT2, VASP, FCMR, RAB5IF, CAPNS1, TPI1, MAPRE2, STIM1, LPCAT1, ARHGEF3, CD247, AP2S1, AKR1C3, CX3CR1, H4C3, NFATC2, CYRIB, PPP1R18, ANXA11, VPS26B, TTC38, CCDC69, RASGEF1B, PPIB, FKBP11, CRY1, CD160, RAB8A, NPC1, CCND3, RASA2, UPP1, FHL3, CD226, LCP1, IQGAP1, CTSD, CCL3, COPE, PITPNC1, PSMA5, PHPT1, CCL4, SNRPB, RAPGEF1, NHERF1, SH3BP5, CAPN15, RTN4, PARP15, CELF2, NDUFS6, CERCAM, PTGDS, PTPN18, GSDMD, DBI, ADAM8, STOM, ZYX, RPN2, PSMB10, PIGT, MYO1F, PRSS23, OTUB1, IDS, CORO1A, HIPK2, FNDC3B, CARD16, LAIR2, BTN3A2, ZAP70, HLA-A, GZMA, RAP1B, FLNA, PYCARD, CFL1, NDUFB2, PREX1, RAC2, AXIN1, TBC1D10C, BNC2, FGR, RPN1, ARPC4, TPP1, KIR2DL1, RPS6KA1, ABI3, HLA-C, ALOX5AP, MTSS1, GLRX, GNPTAB, ADGRG1, IGFBP7, LAPTM5, CYFIP2, SHISA5, WDR1, GUK1, YWHAZ, TCF25, SIGLEC7, IGF2R, CSK, RAP1GAP2, LAIR1, HSP90B1, RNPEPL1, ITGB7, PPM1L, ADAM10, FKBP5, BSG, MIF, TBX21, SYTL1, CLIC3, CLIC1, DHRS7, ASCL2, CEBPB, PTPN12, IQGAP2, SDF4, CISD3, BIN2, SETX, GFOD1, ACTR2, ERBB2, FCRL3, SASH3, NUCB1, COLQ, TBXAS1, TBC1D5, EFHD2, MYOM2, MSN, SH3BP1, EVL, PTGER2, TSEN54, FEZ1, FGFBP2, DIP2A, FTH1, FCGR3A, HMGN3, SPON2, ZBTB16, POLR2G, VCL, ARPC2, BAX, TRAPPC1, IVNS1ABP, TIMP1, CREM, TNFRSF1A, FERMT3, PLEKHF1, NDUFA12, TNFRSF1B, PRF1, PIK3R5, PSAP, ANXA4, G6PD, VPS37B, SYTL2, BRK1, GZMM, IFI16, SPN, TES, CYBA, RASSF4, WAS, SYTL3, CSTB, RASA3, SERPINB1, ACAP2, ATP1B3, LRP10, DOK2, SSH2, TNFRSF14, ADGRE5, IFNGR1, PYHIN1, CTBP2, CXCR2, RHOG, DENND2D, SLCO4C1, ARPC1B, CD47, STMN1, SH2D2A, LASP1, PDIA6, PXN, ACTR3, SPSB3, GLG1, ACTB, PSME2, PPP1CA, MIEN1, SRPK2, C1orf21, RAB6A, SETD3, TPM3, NCR3, GZMB, IL2RG, ADD3, PSMA7, SSNA1, CEP78, SDF2L1, DIAPH1, S100A11, TMED5, AGTRAP, CD53, ARL6IP4, SYNE1, RALY, PTGER4, RASSF5, DDIT4, LGALS1, LYN, MLC1, ACTG1, TYROBP, RAB1B, TLE5, DEF6, STING1, NFIL3, IKZF1, PPP4C, RHOF, STX8, CARD11, CEMIP2, CAP1, CCNH, TSPAN14, RHOC, EIF4G3, SEPTIN1, DOCK5, NKG7, PRDX5, SH3KBP1, GK5, GNG2, DGKD, HAVCR2, FCER1G, MRPS34, APMAP, TRAPPC5, NDUFS7, SORL1, SLC44A2, S1PR5, MAPK1, H3-3A, KLRB1, STK10, CD244, SLC2A3, MVP, SELPLG, PIP4K2A, UBB, DEK, CHST11, TMIGD2, P4HB, PSMB8, RPA2, AUTS2, GPATCH8, PDIA3, MYH9, THEMIS2, SEMA4D, GNG5, PKN1, TUBA1B, BANF1, ARHGAP30, APLP2, RAB8B, ITGAE, ALDOA, PDE4D, PTPRE, ABHD17A, MGAT1, GSAP, CAPZB, NMUR1, ENO1, RHOBTB3, NFAT5, OSBPL5, SEPTIN9, ITGB2, TMEM160, CHST12, CNPY2, TPM4, TAP1, RNF213, CAST, SFT2D1, SSBP3, ARPC5, CD164, ICAM2, CHST2, SH2D1B, ATP2A3, AKAP13, ILK, HLA-E, LRRFIP1, PRKACB, APBA2, PFN1, STK4, TFEB
